Paper: PMC6389883
Source: Rummagene, which extracts columns of genes from supplementary tables. Genes are given as human symbols even where the study used another organism, and not in the table's order.

Column: 41598_2019_39633_MOESM6_ESM.xlsx-GM12878-Unnamed_15
Caption: elements which were selected for further filtering (Fig. 1, Table 1 and Supplementary Table **S5**)  Table S5
Genes (226): ABCD3 ACADM ACBD5 ACO2 ADAM8 ADGRD1 AGAP1 AKIRIN2 ALPK1 APLF ARHGAP12 ARHGAP26 ARHGAP5 ARL4C ATF7IP ATXN1 AUTS2 AXIN2 BACH1 BAG4 BAZ1A BCL2 BICRAL BID BPGM C11orf65 C2CD5 CACNA1C CAPN5 CCDC57 CD5 CD9 CELF2 CENPU CHI3L2 CHST11 CIMAP1B CKAP2L CLEC16A CLPTM1L CMTM3 CNTNAP2 COMMD1 COQ2 COX17 CPE CREB5 CROCC DENND6B DIPK2A DLG2 DNMT3B DSG2 EGLN3 EGR2 EGR3 EHMT1 EID2B ELAC2 EML4 ENDOD1 FADD FAM149A FAM221A FAM78A FBXL3 FCGR2B FRMD4A GIMAP8 GNPTAB GPRC5C GPRIN3 GSDMA H2BC5 H3-3B H3C12 H4C16 HLA-B HMGB1 HNRNPA2B1 HNRNPF HSPH1 ICOSLG ID2 IFT27 IGFBP2 INHBE ITPR1 JAM3 KALRN KIAA0232 KIF12 KIF21B KIRREL3 KLF3 KRCC1 LGALS3BP LMO7 LPCAT1 LPIN2 LRRK1 LYRM4 MAD2L1 MAGI3 MAPK8IP3 MAPRE3 MBP MCTP1 METTL8 MIPEP MLXIPL MMP25 MOB3B MSL2 MTIF3 MYLIP MYO16 MYO18A MYO5C NCAPG2 NCF4 NEIL2 NET1 NINJ2 NOL10 NTM ONECUT2 OPN5 OR4C5 ORAI2 OTUD7A P3H2 PARN PCSK6 PDCD4 PDCL PDHX PER2 PHACTR3 PICALM PITPNC1 PPP2R2C PRDM1 PRKCE PRXL2B PSMG4 PSTPIP2 PTBP3 PTPRM PTPRR RABEP1 RALGPS2 RANBP2 RAP1A RCOR1 RFTN1 RMND5B RNF122 RNF216 RNGTT RORA RPRD1B RSPH14 RUBCN SAMSN1 SCGB1A1 SDC1 SDK1 SEPTIN9 SERPINB1 SERPINB9 SERTAD2 SFI1 SGCG SHQ1 SIPA1L3 SLC24A3 SLC25A48 SLC35E4 SLC35F5 SLC66A2 SLC6A20 SMG9 SNRNP48 SOD1 SORBS1 SSBP3 ST3GAL1 STIM2 STK38L SVIL SWAP70 TBC1D1 TBL1XR1 TCEANC2 TENM4 TGIF1 TINF2 TMEM18 TMEM250 TMEM9B TNRC6C TRIB1 TRIM40 TRIP13 TSPAN12 TTC9C TWSG1 UBE2K UBE3D UFL1 UNC119B UNC13C USH1C USP12 USP46 UST VRK2 VWA8 WDR35 WDR87 XXYLT1 YARS1 ZBTB21 ZFAT ZNF516

Column: 41598_2019_39633_MOESM6_ESM.xlsx-GM18505-Unnamed_15
Caption: elements which were selected for further filtering (Fig. 1, Table 1 and Supplementary Table **S5**)  Table S5
Genes (110): ABCC1 ACO2 ALPK1 ANKRD28 ANKRD49 ARMC12 ASB2 ATOX1 BHLHE40 BICRAL BPGM BSND CACNA1C CACNA2D3 CAPSL CARS2 CELF2 CENPU CHI3L2 CLEC16A CPEB2 CREB5 CROCC CTSZ CYTH1 DENND6B DIPK2A DRC10 DYNLRB1 EBF1 EDEM1 EHMT1 EML4 ENC1 ENDOD1 EPB41L4A FAM107B FAM167A FKBP5 GLIPR1 GNG12 GPCPD1 GRM5 H3-3B HJV HLA-B HM13 HNRNPF ICOSLG IL26 ITPR1 KIAA1755 LMNA LPCAT1 MAP3K5 MAPK8IP3 MAPKAP1 MBP METTL6 MIPEP MLXIPL MRPS33 MTARC2 MTIF3 MYO16 MYO9B NAA50 NCBP3 NFATC1 NRXN2 NSMCE2 OSBPL3 OTOP2 PARN PATL1 PCDH15 PHACTR3 PHGR1 PIAS1 PIP5KL1 PNKD PPA2 PPP1R16B RAB27A RALGPS2 RAP1A RFLNA RFTN1 RNGTT RORA SERTAD2 SMG9 SOD1 STK10 TCEANC2 TMEM18 TNFRSF21 TRIB1 TRIP13 TTC9C UBE2K UBE3D UBXN11 UNC119B UNC13C VWA8 WDR87 ZNF217 ZNF24 ZNF451

Column: 41598_2019_39633_MOESM6_ESM.xlsx-GM18526-Unnamed_15
Caption: elements which were selected for further filtering (Fig. 1, Table 1 and Supplementary Table **S5**)  Table S5
Genes (104): AGMO ALPK1 ANKRD28 APOLD1 ARL4C ASB4 ATP13A4 AUTS2 BICRAL BID BPGM BSND CACNA1C CARS2 CCDC146 CCR6 CDYL CHI3L2 CNTNAP2 COQ2 CPOX CREB5 CROCC CTNNA2 CYTH1 DENND6B DNAJA2 DNMT3B DYNLRB1 EBF1 EID2B ELOVL6 EML4 ENDOD1 FAM163A FAM174C FARS2 FKBP5 FLT1 GALNT7 GATD3 GNG12 GNG7 GPRIN3 GRK5 GSE1 GUCA1A HJV HLA-B HNRNPA2B1 ICA1 ICOSLG INHBE IQCH KANK1 KIF21B KLF3 LEMD2 LPCAT1 LRRC7 LRRC8B LRRK2 MAP3K5 MAPK8IP3 MBP METTL8 MLXIPL MRFAP1L1 MTIF3 MTSS1 NINJ2 NKAIN1 PCDH15 PCGF5 PDCD4 PDHX PER2 PEX14 PEX5 PHGR1 PITPNC1 PLK2 POMP PRKCE PTP4A2 PTTG1 SASH1 SLC25A26 SMG6 SNX8 SOD1 ST3GAL1 STK10 TBC1D1 TBL1XR1 TIFA TMEM250 TNIK TTF1 UBXN11 USH1C YWHAZ ZNF430 ZZEF1

Column: 41598_2019_39633_MOESM6_ESM.xlsx-GM19099-Unnamed_15
Caption: elements which were selected for further filtering (Fig. 1, Table 1 and Supplementary Table **S5**)  Table S5
Genes (114): ABCB1 ABHD2 ADGRD1 AGAP1 AKT3 ALDH5A1 ANK1 ANKRD28 ARHGAP26 ARID5B ARMC12 ATF7IP BCAT1 BDP1 BFSP2 BHLHE40 BLK C2CD5 CACNA1C CAPN5 CARS2 CBX7 CCDC167 CCR6 CD14 CELF2 CHST11 CLEC16A CNOT8 CPEB2 CPEB3 CYTH1 DENND6B DIP2B DOK5 DRC10 DUSP12 EID2B ENDOD1 ENTPD1 EPB41L4A EPHB1 FBXL13 FGR GATD3 GNG12 GPRIN3 H2BC5 H3-3B HLA-B ICA1 ICOSLG IQGAP2 LAPTM5 LDLRAD4 LGALS3BP LMO7 LPCAT1 LRRC4B MAPKAP1 MAPRE3 MBP MCTP1 MEAK7 METTL6 METTL8 MICAL1 MIPEP MOB3B MRFAP1L1 MTARC2 MYO10 MYO16 MYO18A NFATC1 NOL4 NSMCE2 PAX5 PEX5 PHLDA1 PITPNC1 PLEK POC1A POMP PPCDC PTPRM RNF157 RNGTT RUNX1 SAMSN1 SASH1 SCARA5 SDC1 SDCBP2 SH2B3 SIPA1L3 SIRT1 SLC16A10 SLC27A1 SLC6A5 SZT2 TINF2 TMEM250 TSPAN15 TTC9C TUBA8 UBE2K UBE2O UNC13C UVRAG XKR6 ZFP36L1 ZNF608 ZSWIM5

Column: 41598_2019_39633_MOESM6_ESM.xlsx-GM19238-Unnamed_15
Caption: elements which were selected for further filtering (Fig. 1, Table 1 and Supplementary Table **S5**)  Table S5
Genes (252): ABCA10 ABCD3 ADAM8 ADGRF1 ADNP ADORA3 AGAP1 AHCYL2 AKIRIN2 AKT3 ALDH5A1 ANK1 ANKRD28 APBB2 AQP8 ARHGAP12 ARHGAP26 ARHGAP5 ARHGEF7 ARMC12 ATF6 ATG2A ATP13A4 ATP2B2 ATXN1 BCL2 BFSP2 BHLHE40 BICRAL BID BLK BLOC1S6 BPGM C12orf75 C16orf95 CALM1 CAMK2D CCDC167 CCT3 CDK8 CELA1 CELF2 CENPU CHD9 CHI3L2 CHST11 CIMAP1B CLEC16A CLNK CLPTM1L CNTNAP2 COMMD3 CORO1C COX17 CPOX CRHR1 CROCC CTH CTNNA2 CTSZ CYP20A1 CYTH1 DENND6B DNAJC8 DOCK10 DUSP12 DYM DYNLRB1 EBF1 EHMT1 EID2B ELOVL6 ENC1 EPB41L4A ETS1 EXTL3 FAM107B FAM167A FAM219B FCGR2B FDX1 FLT1 FRMD4A FRS2 FXN GAREM1 GAS2 GATD3 GHRH GNB5 GNG12 GNG7 GNPTAB GPR157 GSDMA GUCA1A H3-3B HEXB HIGD1A HJV HLA-B HNRNPF HNRNPH1 HNRNPLL HOOK2 ICA1 ICOSLG IDE IFT25 IGFBP2 IKZF2 IL19 IQCN IRF2BP2 JARID2 JDP2 JUP KLRD1 LMNA LPCAT1 LPIN2 LSP1 MAD2L1 MAPKBP1 MAPRE3 MBP METTL6 MGMT MIPEP MRFAP1L1 MSL2 MTARC2 MTIF3 MUCL1 MYOF NAV2 NCF4 NFATC1 NFKBIA NOL4 NQO2 NR4A1 NSUN4 OLFM2 ORAI2 OTOP2 PARN PCGF5 PDE7A PHACTR3 PIEZO2 PIGK PIK3CB PITPNC1 PLG PML POLQ PPP1R16B PRKCE PRTG PSMG1 PSTPIP2 PTP4A2 PTPRE PTPRM QRICH2 RAB27A RAB3GAP2 RAD51B RBM33 RBM47 RFLNA RFTN1 RNF157 RORA RPL39L RUBCN SAP30BP SASH1 SCAMP1 SCCPDH SCOC SDCBP2 SEC23B SERPINB1 SERTAD2 SH2B3 SHANK2 SIK3 SIPA1L3 SLC29A3 SLC34A3 SLC35F5 SLC39A8 SLC48A1 SLC6A5 SLCO3A1 SMG6 SMG9 SOD1 SORBS1 SPAG9 SPICE1 SSR3 ST3GAL1 ST6GALNAC5 STRBP SYN2 SYNPO SZT2 TBC1D1 TBC1D15 TBC1D4 TECPR2 TENM4 THADA THSD4 TM2D3 TMEM250 TMEM74 TMEM9B TNIK TRIO TRPM7 TSPAN12 TTC9C TTF1 TYW1B UBE2K UBE2O UBE3D UBR4 UBXN11 UNC13C UPB1 USH1C USP25 UST UVRAG UXS1 VAV2 WDR35 XKR6 XXYLT1 ZBTB10 ZDHHC14 ZFAT ZFP36L1 ZNF217 ZNF519 ZNF608 ZSWIM5

Column: 41598_2019_39633_MOESM6_ESM.xlsx-NA10847-Unnamed_15
Caption: elements which were selected for further filtering (Fig. 1, Table 1 and Supplementary Table **S5**)  Table S5
Genes (100): ABCB11 ACO2 ADA2 AIPL1 ALPK1 ANKRD24 ANKRD28 ANKRD49 ATF6 ATF7IP ATP2B4 ATXN1 BCAT1 BICRAL BPGM C11orf65 CACNA1C CAMK2D CAPN5 CATSPERG CELA1 CELF2 CENPU CHST11 CIMAP1B CIROZ COG5 COX17 CPEB2 CPOX CROCC CYTH1 DENND6B DOK5 EGR3 EID2B ETS1 FBXL13 FREM1 GNPTAB GOPC GRIN2A GRM5 HLA-B HNRNPA2B1 HNRNPH1 ICOSLG JUP LDLRAD4 LPCAT1 MAP3K5 MAPK12 MAPK8IP3 MAPRE2 MBP METTL8 MTIF3 NINJ2 NUMB OTOP2 PARVA PCBP3 PEX14 PHACTR3 PIEZO2 PLS3 PRPS2 PTBP3 RAB3GAP2 RALGPS2 RBM33 RLIM RNF122 RSPH14 RUBCN SERTAD2 SIK3 SLC16A10 SLC25A38 SPATA4 SPECC1 STAG1 STAT3 TASL TBC1D1 TFRC TMEM250 TMEM9B UBE2K UBE3D UBXN11 USP24 USP9X UTP18 VPS53 VWA8 WDR87 XXYLT1 ZNF516 ZZEF1

Column: 41598_2019_39633_MOESM6_ESM.xlsx-7LCLs-Unnamed_15
Caption: elements which were selected for further filtering (Fig. 1, Table 1 and Supplementary Table **S5**)  Table S5
Genes (499): ABCA10 ABCB1 ABCB11 ABCD3 ABRAXAS2 ACO2 ACSBG1 ADA2 ADAM8 ADGRD1 ADNP AGAP1 AGK AGMO AHCYL2 AKIRIN2 AKT3 ALPK1 ANK1 ANKRD22 ANKRD24 ANKRD28 ANKS1B APBB2 APC APOLD1 AQP8 ARHGAP12 ARHGAP26 ARHGAP40 ARHGAP5 ARHGEF7 ARID5B ARMC12 ASB2 ASB4 ATF6 ATF7IP ATG2A ATOX1 ATP5IF1 ATXN1 AUTS2 BAG4 BASP1 BAZ1A BCAT1 BCL2 BFSP2 BHLHE40 BICRAL BID BLK BPGM BTG3 C11orf65 C12orf75 C16orf95 C2CD5 C6orf58 CACNA1C CACNA2D3 CAMK2D CARS2 CATSPERG CBX6 CBX7 CCDC167 CCDC57 CCR6 CCT3 CD14 CDK13 CELF2 CENPU CHD9 CHI3L2 CHST11 CIMAP1B CIROZ CLEC16A CLNK CLPTM1L CMTM3 CNOT8 CNTNAP2 COG3 COG5 COL16A1 COL19A1 COMMD1 COMMD3 COQ2 CORO1C COX17 CPE CPEB2 CPOX CREB5 CRHR1 CROCC CTCFL CTH CTNNA2 CTSZ CYP20A1 CYTH1 DENND6B DIP2B DIPK2A DNAJA2 DNAJC8 DNMT3B DOCK10 DOK5 DRC10 DSG2 DUSP12 DYM DYNLRB1 EBF1 ECT2L EGLN1 EGLN3 EGR2 EGR3 EHMT1 EID2B ELAC2 ELOVL6 EML4 ENC1 ENDOD1 ENTPD1 EPB41L4A EPHB1 ETS1 EXTL3 FAM107B FAM163A FAM167A FAM219B FAM221A FARS2 FBXL13 FCGR2B FDX1 FGR FKBP5 FLT1 FREM1 FRMD4A FRS2 FXN GAREM1 GAS2 GATD3 GEMIN8 GHRH GIMAP8 GLIPR1 GNG12 GNG7 GNPTAB GOPC GPCPD1 GPR157 GPRC5C GRIN2A GRK5 GRM5 GSDMA GSE1 H2BC5 H3-3B H3C12 HACE1 HEXB HJV HLA-B HLA-DRB5 HM13 HMGB1 HNRNPF HNRNPH1 HOOK2 HSPH1 ICA1 ICOSLG ID2 IDE IFT25 IFT27 IGFBP2 IL19 IL26 IL6ST INHBE IQGAP2 IRF2BP2 ITPR1 JAM3 JARID2 JDP2 JUP KALRN KANK1 KBTBD7 KCNN1 KIAA0232 KIF21B KIRREL3 KLF3 KLRD1 KRCC1 LAPTM5 LDLRAD4 LGALS3BP LILRB1 LMNA LMO7 LPCAT1 LPIN2 LRP12 LRRC4B LRRC7 LYST MAD2L1 MAGI3 MAP3K5 MAPK12 MAPK8IP3 MAPKAP1 MAPKBP1 MAPRE2 MAPRE3 MBP MCTP1 MDM4 MEAK7 METRN METTL6 METTL8 MICAL1 MIPEP MLXIPL MOB3B MORN1 MRFAP1L1 MSL2 MTARC2 MTIF3 MTSS1 MUCL1 MYBPC2 MYLIP MYO16 MYO18A MYO5C MYO9B MYOF NAA50 NCAPG2 NCBP3 NCF4 NEIL2 NEO1 NET1 NFATC1 NINJ2 NKAIN1 NOL10 NOL4 NOTCH2 NQO2 NR4A1 NRXN2 NSG2 NSMCE2 NSUN4 NTM NTNG1 NUMB ODF2L ONECUT2 OPN5 ORAI2 OSBPL3 OSGIN1 OTOP2 OTUD7A P3H2 PARVA PATL1 PAX5 PCDH15 PCGF5 PCSK6 PDCL PDE7A PDHX PDS5A PEX14 PEX5 PHLDA1 PIAS1 PICALM PIEZO2 PIGK PIK3CB PIP5KL1 PITPNC1 PLEKHB2 PLG PLK2 PLS3 PML POC1A POMP PPA2 PPCDC PPP1R16B PPP2R2C PPP3R1 PRICKLE1 PRKCE PRKRIP1 PRPS2 PRXL2B PSMA1 PSMG1 PSMG4 PSTPIP2 PTBP3 PTPRE PTPRM QRICH2 QSER1 RAB27A RAB3GAP2 RABEP1 RAD51B RALGPS2 RANBP2 RAP1A RAP1GDS1 RBM33 RBM47 RCOR1 RFLNA RLIM RMND5B RNF122 RNF157 RNF216 RNGTT RORA RPL39L RSPH14 RTTN RUNX1 SAMSN1 SASH1 SCAMP1 SCARA5 SCCPDH SCGB1A1 SDC1 SDCBP2 SDK1 SEPTIN9 SERPINB1 SERTAD2 SGCG SGK1 SH2B3 SHANK2 SHQ1 SIK3 SIPA1L3 SIRT1 SLC12A9 SLC16A10 SLC24A3 SLC25A26 SLC27A1 SLC34A3 SLC35E4 SLC35F5 SLC39A8 SLC43A2 SLC48A1 SLC66A2 SLC6A20 SLC6A5 SLCO3A1 SMG6 SMG9 SMO SNRNP48 SNX29 SOD1 SORBS1 SPATA4 SPECC1 SPICE1 SSBP3 SSR3 ST3GAL1 ST6GALNAC5 STAG1 STAT3 STIM2 STK11 STRBP SVIL SWAP70 SYN2 TASL TBC1D1 TBC1D15 TBC1D4 TBL1XR1 TCEANC2 TCF20 TECPR2 TENM2 TFF3 TFRC THADA THG1L THSD4 TIFA TINF2 TJP2 TM2D3 TMEFF2 TMEM18 TMEM74 TMEM9B TMTC1 TNIK TNRC6C TP53RK TRIB1 TRIO TRIP13 TRPM7 TSPAN12 TSPAN14 TSPAN15 TTC9C TTF1 TUBA8 UBAC2 UBE2K UBE2O UBE3D UBR4 UBXN11 UFL1 UNC119B UNC13C UPB1 USH1C USP12 USP24 USP25 USP46 USP9X UST UTP18 UVRAG UXS1 VPS53 VRK2 VWA8 WDR35 WWOX XKR6 XXYLT1 YARS1 YWHAZ ZBTB10 ZBTB21 ZDHHC14 ZFAT ZFP36L1 ZGPAT ZHX3 ZNF184 ZNF217 ZNF430 ZNF451 ZNF516 ZNF519 ZNF608 ZSWIM5 ZZEF1

Column: 41598_2019_39633_MOESM5_ESM.xlsx-TableS4-Unnamed_18
Caption: heterogeneity in the studies. Overall, we identified 58 AS-SNPs (Fig. 1 and Supplementary Table **S4**)  Table S4
Genes (16): AARS2 APEH CD58 FADS2 HLA-DQA2 HLA-DRB1 POLR3H RPS26 SKAP2 SNAPC4 SYS1 TAP2 TMEM254 TNFSF11 TYMP UBE2L3

Column: 41598_2019_39633_MOESM4_ESM.xlsx-GM12878-Unnamed_16
Caption: traits and 714 unique AS-SNPs associated to gene expression (Fig. 1, and Supplementary Tables S1–**S3**)  Table S3
Genes (127): ACCS ADA AGA AKAP11 ALAD ALDH8A1 AMACR AP4M1 ARL14EP ARL4C ARV1 ASPHD2 ATP6V1E2 B4GALT5 BATF3 BCL2A1 BSPRY BTN2A2 C9orf72 CAMK4 CAPN14 CENPM CHST3 CLSTN3 CMSS1 CRYL1 CRYM CSGALNACT1 DCAF4 DENND2D DLGAP5 DNTTIP1 EML4 EPSTI1 EXOSC9 FBLN5 FHL3 FKBP9 FOXRED1 GALNT18 GATC GCHFR GMEB2 GNPAT GPM6A GSDME HHLA2 HLA-DOB HLA-DQA2 HLA-DQB2 HLA-DRB1 IBTK IER5L IFT46 IRF2BPL ISCU KCNMB4 KHK LYSMD2 MARCHF1 MCOLN2 MDH1B MED8 MELTF METTL27 MKRN2 MMD MOXD1 MRPS10 MTHFS NDUFC1 NIPAL2 NSL1 PAX8 PDE1B PFDN4 PIF1 PIGQ PMVK POLR3H PRKCE PROB1 PSMB8 PSMG4 RAB20 RCSD1 RING1 RNF141 RPL21 RPS26 RPS27A SAMSN1 SFT2D1 SGK1 SHISA3 SKAP2 SLC29A3 SLC7A11 SNX10 SSTR3 STK38L STOX1 TAF12 TAF1C TAPBPL TCTN2 TGOLN2 TMEM167A TMEM200A TMEM50A TNFSF11 TNPO3 TRIP6 TRMT61B TSLP TTC38 TYMP UBE2L3 UBE2R2 UQCC3 UTP11 WDR43 ZFAND2A ZNF165 ZNF391 ZNF512B ZSCAN23

Column: 41598_2019_39633_MOESM4_ESM.xlsx-GM12878-Unnamed_20
Caption: traits and 714 unique AS-SNPs associated to gene expression (Fig. 1, and Supplementary Tables S1–**S3**)  Table S3
Genes (13): ARL4C EML4 H2BC5 MAPRE3 MOB3B MYO16 NCF4 PTPRR SCGB1A1 SWAP70 UBE3D USP12 USP46

Column: 41598_2019_39633_MOESM4_ESM.xlsx-GM18505-Unnamed_16
Caption: traits and 714 unique AS-SNPs associated to gene expression (Fig. 1, and Supplementary Tables S1–**S3**)  Table S3
Genes (24): ACY3 ARPC5L FLOT1 HLA-DQB2 HLA-DRB1 HLA-DRB5 IBTK ITGB1BP1 LILRB2 MARCKS MRPL39 NDUFC1 NUDT13 PDE1B RAB20 SEC24C SIRAL1 SLC35E2B TMEM129 TMEM223 TRAPPC4 TSLP TTC3 ZNF391

Column: 41598_2019_39633_MOESM4_ESM.xlsx-GM18526-Unnamed_16
Caption: traits and 714 unique AS-SNPs associated to gene expression (Fig. 1, and Supplementary Tables S1–**S3**)  Table S3
Genes (34): ACCS ADA CCDC32 CD58 CPNE2 CPOX DENND2D DLGAP5 EXOSC10 FAM111A HMGN1 IFIT5 IRF6 MARCKS MB21D2 MCFD2 NT5DC2 RWDD2B SCMH1 SDCBP2 SIRAL1 SLC26A2 SLC29A3 SLC39A9 SNAPC4 SNX16 SPMIP4 TAF2 TAPBPL TNFRSF10B TP53INP2 TYMP UBE2F USP48

Column: 41598_2019_39633_MOESM4_ESM.xlsx-GM18951-Unnamed_16
Caption: traits and 714 unique AS-SNPs associated to gene expression (Fig. 1, and Supplementary Tables S1–**S3**)  Table S3
Genes (38): AARS2 ACCS ALDH8A1 ANTKMT C9orf72 CD58 CFAP97 DENND2D ECHDC3 FAM111A FAM161B FFAR1 FUT4 GCSH GPR15 IFIT5 KHK KLHDC7B MARCHF1 MB21D2 METTL27 MND1 MOGS MRPL39 PLEKHF2 PROB1 RIBC2 SCAND3 SCMH1 SFT2D1 SLC29A3 SPATC1L TAPBPL TMEM129 TMEM254 YBEY ZBTB38 ZNF165

Column: 41598_2019_39633_MOESM4_ESM.xlsx-GM19099-Unnamed_16
Caption: traits and 714 unique AS-SNPs associated to gene expression (Fig. 1, and Supplementary Tables S1–**S3**)  Table S3
Genes (41): ACOT1 ACY3 C9orf72 CCNT2 CD58 CFAP97 CXXC5 FAM111A FAM43A FOXRED1 GMEB2 HLA-DQA2 HLA-DQB2 HLA-DRB1 HLA-DRB5 KHK LAD1 MARCKS MB21D2 MBOAT2 NT5DC2 PLEKHF2 PMVK PRKCE PROB1 RAB20 RIBC2 RING1 RPS27A RRP7A SCAND3 SDCBP2 SLC15A4 SLC35E2B SNX16 TAF12 TMEM129 TPBG TRAM2 TRERF1 ZDHHC5

Column: 41598_2019_39633_MOESM4_ESM.xlsx-GM19238-Unnamed_16
Caption: traits and 714 unique AS-SNPs associated to gene expression (Fig. 1, and Supplementary Tables S1–**S3**)  Table S3
Genes (80): ACY3 ALDH8A1 ANTKMT APEH ATP5PO BIN3 C12orf60 C6orf52 CALHM6 CALM1 CAMKK1 CCNT2 CDS2 CIB1 CLDN15 COMT COQ7 CRYM CXXC5 CYFIP2 CYTH3 DBN1 DHX32 DLGAP5 DMAC2L DUSP4 FADS2 FAM167A FAM43A FFAR1 GPBP1L1 GPR15 HLA-DRB1 HLA-DRB5 HLA-G IBTK ICOSLG IER5L INPP1 LTA4H MBOAT2 MMD MND1 MRPL43 MYBL2 NEMP2 NOAZFP P2RX1 PGBD1 PIF1 PIGB PMVK PRLR PROB1 PSTPIP1 RBM38 RFK RING1 RPS14 SDCBP2 SEC24C SGK1 SLC29A3 SMCO4 SYS1 THEMIS2 TMEM223 TMX4 TNFSF11 TP53INP2 TPBG TRAM2 UBE2L3 UFSP2 UQCC3 VCAN YBEY ZDHHC5 ZFAND2A ZNF512B

Column: 41598_2019_39633_MOESM4_ESM.xlsx-GM19238-Unnamed_20
Caption: traits and 714 unique AS-SNPs associated to gene expression (Fig. 1, and Supplementary Tables S1–**S3**)  Table S3
Genes (10): CPOX CTH DYNLRB1 EHMT1 FRS2 GATD3 RAB27A SYNPO TTC9C UBE3D

Column: 41598_2019_39633_MOESM4_ESM.xlsx-GM10847-Unnamed_16
Caption: traits and 714 unique AS-SNPs associated to gene expression (Fig. 1, and Supplementary Tables S1–**S3**)  Table S3
Genes (37): ACCS CD48 CD52 CHST3 CYP1B1 DLGAP5 FADS2 FAM43A GMEB2 IBTK IER5L IRF2BPL KANSL1 LIAT1 MRPL39 NDUFC1 PEA15 PFDN4 PMVK RIBC2 RPL3 RPS27A SIRAL1 SIRAL2 SLC35E2B TAF12 TAF2 TAPBPL TNFSF11 TRAPPC4 TRIP6 TSTD1 TYMP WNT3 ZBTB38 ZNF165 ZSCAN23

Column: 41598_2019_39633_MOESM4_ESM.xlsx-7LCLs-Unnamed_16
Caption: traits and 714 unique AS-SNPs associated to gene expression (Fig. 1, and Supplementary Tables S1–**S3**)  Table S3
Genes (215): AARS2 ACCS ACY3 ADA AFG2B AGA AKAP11 ALDH8A1 AMACR ANTKMT APEH ARL11 ARL14EP ARPC5L ARV1 ASPHD2 ATP6V1E2 B4GALT5 BATF3 BCL2A1 BIN3 BSPRY BTN2A2 C9orf43 C9orf72 CALHM6 CAMK4 CAMKK1 CAPN14 CCNT2 CD52 CD58 CFAP97 CHST3 CLDN15 CLSTN3 COMT COQ7 CPNE2 CRYL1 CRYM CRYZ CXXC5 CYFIP2 CYP2R1 CYTH3 DENND2D DHFR DHX32 DLGAP5 DMAC2L DNTTIP1 DUSP4 ECHDC3 EML4 EXOSC10 FAM111A FAM167A FAM43A FFAR1 FHL3 FKBP9 FLOT1 FLYWCH2 FOXRED1 GALNT18 GBP3 GCHFR GCSH GMEB2 GNPAT GNRHR GPBP1L1 GPR15 GSDME GTF2A2 HES6 HHLA2 HLA-DOB HLA-DQA2 HLA-DQB2 HLA-DRB1 HLA-DRB5 HLA-G HMGN1 IBTK ICOSLG IER5L IFIT5 IFT46 INPP1 IRF2BPL IRF6 ISCU KANSL1 KHK LAD1 LIAT1 LYSMD2 MARCHF1 MB21D2 MBOAT2 MCFD2 MCOLN2 MED8 MELTF METTL27 MKRN2 MMD MND1 MOGS MOXD1 MRPL39 MRPS10 MTHFS MYBL2 NAPRT NDUFC1 NEMP2 NIPAL2 NOAZFP NR2F2 NSL1 NT5DC2 NUDT13 P2RX1 PAX8 PDLIM7 PFDN4 PIF1 PLEKHF2 PMVK PRADC1 PRLR PROB1 PSMB8 PSMG4 PSTPIP1 RAB20 RBM38 RCSD1 RFK RIBC2 RING1 RNF141 RPL21 RPL41 RPS26 RPS27A RWDD2B SAMSN1 SCAND3 SCMH1 SDCBP2 SEC24C SETD3 SFT2D1 SGK1 SH2D7 SH3BP2 SHISA3 SIRAL1 SKAP2 SLC26A2 SLC29A3 SLC35E2B SLC39A9 SLC7A11 SMCO4 SNAPC4 SNX10 SNX16 SPMIP4 SSTR3 STK38L STOX1 TAF12 TAF1C TAP2 TAPBPL TCTN2 TFB1M TGOLN2 THEMIS2 TMEM129 TMEM167A TMEM200A TMEM223 TMEM254 TMEM50A TMX4 TNFRSF10B TNPO3 TP53INP2 TRAM2 TRERF1 TRMT61B TSTD1 TTC38 TYMP TYW2 UBE2L3 UBE2R2 UFSP2 UQCC3 UTP11 VCAN WDR43 WNT3 YBEY ZBTB38 ZFAND2A ZNF165 ZNF512B ZSCAN23

Column: 41598_2019_39633_MOESM4_ESM.xlsx-7LCLs-Unnamed_21
Caption: traits and 714 unique AS-SNPs associated to gene expression (Fig. 1, and Supplementary Tables S1–**S3**)  Table S3
Genes (22): ACSBG1 CPOX CTH DRC10 DYNLRB1 EML4 FRS2 GATD3 H2BC5 MAPRE3 MOB3B MYO16 NCF4 PSMA1 SCGB1A1 SWAP70 TTC9C UBE3D USP12 USP46 VPS53 ZGPAT
